Source: Rummagene, which extracts columns of genes from supplementary tables. Genes are given as human symbols even where the study used another organism, and not in the table's order.

Genes (17): FDFT1, PRTFDC1, RND1, CEMIP, DHCR7, SEMA3D, EDN1, OMD, OCLN, NEXN, FDPS, CCL17, DHCR24, EBP, OLFM3, IDH1, FABP3
Column: Table_3.DOCX-0-Gene_Symbol
Caption: in both treated PC1 cells (Supplementary Tables 1, 2, respectively) and treated PC2 cells (**Supplementary Tables 3**)  Click here for additional data file

Genes (72): EXO1, WFDC5, GEM, RNASEH2B, AMD1, FOSB, CENPH, CDC25A, SPINK5, WNT2B, NOC4L, MCM5, SKA3, HELLS, TIPIN, SLC25A19, TIGAR, CENPP, DTD2, FOSL1, ID1, QTRT2, CENPK, ORC1, BRIX1, ANKRD1, NOL6, CLDN10, HSPE1, UNG, SLC11A1, RCL1, TMEM201, CCNB1, SACK1A, SASS6, ABCA1, OGN, GINS3, UHRF1, HMOX1, RANBP1, TRIP13, E2F1, POLR3F, MRTO4, SRSF6, NAF1, E2F8, DTL, FUS, METTL1, CEP55, PIGW, LYVE1, HNRNPDL, AIMP1, NPY, MCM3, CLSPN, ESM1, PKMYT1, TOMM40, CDCA7, VGLL2, MCM2, SRSF7, NOP2, POLR1G, SBSPON, CABYR, SPP1
Column: Table_2.DOCX-0-Gene_Symbol
Caption: 4B was used to compare the DEGs between the PC1 (treated and untreated) and PC**2**  Click here for additional data file

Genes (19): SLPI, CLIC6, IL7R, IL1R1, LAMA4, LIN7A, MMP3, EFEMP1, SLC6A2, CBLN4, SEMA6D, ACTC1, TMEM26, SERPINB2, IL18RAP, TRIB2, HAS2, SMIM3, MMP1
Column: Table_4.DOCX-0-Gene_Symbol
Caption: A Venn diagram (Figure **4**)  Click here for additional data file

Genes (161): LAMC2, RSKR, SVIL, SLC24A2, BCL6, GSAP, MPPED2, ZNF608, SLC6A13, EBP, FUT1, MUC15, SUGCT, F5, SYTL2, KLHL15, SERPINA1, FAT4, TCN1, NFIL3, SQLE, CALCOCO1, KLHDC1, DKK3, CRLF1, PLAT, DHRS1, TLR1, IL1R1, PDCD4, RBL2, RGS2, FDFT1, CCPG1, BMF, PCDH7, YPEL4, LPCAT2, EDNRA, TGM2, CREBRF, STK38L, CYP1A1, GNAI1, TCP11L2, DHCR7, KANSL1L, HBP1, AEBP1, NCALD, RSRP1, ZNF395, SLC16A2, GLRB, KLHL28, DHRS2, GTPBP2, SLCO5A1, SMOC2, ACP5, NIPAL1, FGF7, LUM, LIPG, DNAJB4, CXCR4, RASL11A, MCOLN3, NDRG2, LPIN1, ARHGAP20, SC5D, OPTN, TXNIP, TFPI2, OLR1, NEIL2, DHCR24, FAXDC2, PSD3, CDS1, FAM78B, ZC3H6, FBXL2, CERCAM, SHLD2, CLK4, KDM7A, MOXD1, ITGA10, ELOVL7, ADGRD1, SELL, SAT1, DOP1B, INSIG1, JCHAIN, PDE3A, CFAP69, FLRT2, SREBF2, CYP27A1, ALDOC, ACSL4, KLHL24, ERAP2, EXD1, SORBS1, NR4A2, CLK1, CERS3, ACLY, VLDLR, PDGFD, MMP2, NRXN1, CHAC1, FABP3, JMY, ACSS3, CCNG2, GFRA1, ARRDC3, IGFBP4, PLAAT4, SERPINB2, SERPINF1, MTURN, ENPP5, TGFB2, FMOD, KLF9, DDIT4, DCLK1, NFE2L1, TNFAIP3, HMGCS1, MEST, CHL1, ABCC5, TESK2, SRGN, BMP4, HMGCR, LDLR, PROS1, PRSS50, PLAAT3, LRCH2, MAML3, SULF1, PLAG1, SLC6A9, CALCRL, PID1, FGF2, YPEL5, DCN, TBC1D1, FBXO32, TP53INP1
Column: Table_1.DOCX-0-Gene_Symbol
Caption: summarized lists of all the upregulated and downregulated genes in both treated PC1 cells (**Supplementary Tables 1**)  Click here for additional data file

Genes (65): CDCA7, SRGN, VLDLR, SERPINB2, MMP1, PRSS50, LDLR, CERS3, CCL17, HMGCS1, DHRS2, PDE3A, DTL, NIPAL1, IDH1, SERPINF1, FAM78B, UHRF1, MCM5, LUM, IGFBP4, CDS1, MMP2, STK38L, CLDN10, LIPG, FOSL1, SLC11A1, HELLS, HAS2, TIGAR, CCNB1, SACK1A, GTPBP2, CLIC6, ABCA1, CXCR4, IL7R, FABP3, OLR1, TLR1, PLAT, IL18RAP, ERAP2, OGN, FOSB, SPINK5, CEP55, RSRP1, PKMYT1, SQLE, SELL, OMD, SYTL2, RGS2, F5, UNG, MCM3, TGM2, RANBP1, SLCO5A1, FLRT2, DHRS1, CENPH, LAMC2
Column: Table_5.DOCX-0-DEG
Caption: in PC2 showed gene expression in opposite direction to that found in tumor tissues (**Supplementary Table 5**)  Click here for additional data file

Paper: PMC7726326
